Paper: PMC8473046
Gene lists read by software from the paper's tables and supplementary files (Rummagene). Names were converted to human gene symbols, whatever the organism studied; row order is not kept.

Column: sensors-21-06271.nxml--Sensor
Genes (6): CLIC1, BAG6, C6orf47, MSH5, PRB3, GPANK1
